Gene lists read by software from the paper's tables and supplementary files (Rummagene). Names were converted to human gene symbols, whatever the organism studied; row order is not kept.

Genes (308): AAMDC AASDHPPT ABCE1 ABCG8 ACAD8 ACADSB ACO2 ACOT13 ADAM9 ADK AFG2A AHSA1 AIMP1 AIMP2 ANKIB1 ANKRD49 ANLN AP3S1 APAF1 ARMC10 ARMC6 ARPC4 ARV1 ASB7 ATG13 ATG4A ATG4B ATM ATP5F1C ATP5PB ATP6V1A ATXN7 B3GALT6 BABAM2 BAG4 BCCIP BCS1L BIVM BKGD BLZF1 BTD BUD23 BYSL BZW2 CAPZA3 CBX3 CCNK CCT6A CDC123 CDC45 CDS2 CENPQ CHMP5 CHTF18 CLCN6 COA8 COQ4 COQ6 COX4I1 CPSF2 CPSF3 CSTF1 CTNS CTSA CUTC CWC27 DCLRE1B DCPH1 DDX20 DDX42 DDX49 DFFB DHX38 DMAC2L DNAI1 DNAJB9 DNTTIP1 DPCD DTX3L DUS4L EEF1B2 EIF2S1 ELMOD3 ELP2 EME1 ERLEC1 EXOSC7 FASTKD2 FBH1 FBXL8 FBXO44 FBXO45 FCF1 FEN1 FGFR1OP2 FIG4 GABPA GANC GGPS1 GID4 GNPTG GOLT1B GPALPP1 GRK4 GSTZ1 GTF2H1 GTF2H3 HADHB HMMR HSPE1 IGHMBP2 IK INHA INVS IRAK4 JKAMP KATNIP KCTD2 KIAA1328 KIF15 KIF20A KIF4A KLHL18 KLHL2 KNTC1 LIAS LMLN LRSAM1 LSM3 MARCHF5 MASTL MAU2 MCM8 MDH2 METTL25B MFAP3 MGME1 MIER1 MIS12 MOCS3 MORN2 MORN5 MPHOSPH10 MPST MRM3 MRPL18 MRPL40 MRPL57 MRPS11 MRPS7 MRRF MRTO4 MSH3 MTA3 MTBP MTREX MTRR MVK NCBP1 NCDN NCSTN NDC80 NDFIP2 NDOR1 NDUFA1 NDUFAF7 NDUFB5 NDUFS3 NECAB1 NECAP1 NEK11 NFYA NHLRC2 NIF3L1 NIP7 NKIRAS2 NLN NMNAT1 NMT1 NSA2 NSDHL NUBP2 NUDT1 NUP188 NUSAP1 ODR4 OFD1 ORC3 ORC6 OSTF1 PACS2 PAICS PDE3B PDHX PEX13 PHF7 PHKB PIGW PIGX PKP4 PMM2 PNKD POFUT1 POLH POLK POLR1C POLR2F POLR3G POP1 PPHLN1 PRMT7 PRPF4 PSMC5 PSMD13 PSMG2 PTCD2 PTDSS1 PTK2B PTPA QRSL1 QTRT2 RAD17 RAD51AP1 RAD51C RANBP1 RBBP4 RGP1 RIBC2 RMI1 RNMT RO60 ROMO1 RPA1 RPL15 RPL7A RRP1B RUNDC1 SAP30BP SCRN3 SDHA SEC14L2 SENP8 SERPINI1 SF3A2 SF3B3 SFXN2 SGSM2 SHLD2 SKP2 SLC26A11 SLC31A1 SLC35A4 SLC35A5 SLC38A6 SLC39A9 SLC4A1AP SLC66A1 SMCR8 SNRPD3 SNX17 SON SPATA1 SPCS1 SRR SRSF11 SS18L1 SSNA1 STK36 STRADB SURF2 SWT1 TACC3 TADA2A TECPR2 TGS1 THNSL1 TIMM21 TMEM43 TMEM63B TMX2 TOE1 TOGARAM1 TRAPPC2L TSC2 TSHR TSNAXIP1 TSPAN4 TTLL5 TUBG1 UBA5 UBE3B UBTD1 UQCRH URB2 UROD USP35 USP5 VMA12 VMP1 VTI1A WDR3 WDR43 ZBTB1 ZBTB49 ZCCHC17 ZFYVE21 ZGPAT ZSWIM3
Column: pcbi.0020074.st005.xls-HumanH2H_withChickenOrth-PosSymbol
Caption: their gene order and orientation conserved, which is consistent with the background (59.8%) (see **Table S5**)  The Linkage of csct, h2h, and ss Gene Pairs between Human and Chicken(2.0 MB XLS)  Click here for additional data file

Genes (314): AAMP ABCB9 ABCG5 ACACA ACOT8 AK9 AKR7A2 ALG12 ANAPC10 ANAPC2 ANKMY2 ANKRD16 ANKRD27 AP3M1 AP4B1 APBB3 APIP AREL1 ARFRP1 ARID4B ARL3 ASB3 ASTE1 ATG12 ATG3 ATP5PD ATP5PF ATP6V1D ATP7B ATPAF2 AURKA BAG1 BAG5 BAP1 BRD8 BRF1 C22orf23 C3AR1 CASP3 CCDC191 CCDC47 CCDC59 CDC26 CDCA3 CEBPZ CENPK CENPL CEP104 CEP76 CERT1 CETN2 CHCHD4 CINP CNOT7 COA4 COG4 COG5 COG8 COPA COPE COX15 CPEB3 CRAT CRYZ DCLRE1A DDX28 DDX5 DDX51 DERL2 DHFR DHX29 DHX57 DNAH3 DNAJC30 DNAJC7 DOLK DPH3 DPM1 DRC9 EBNA1BP2 EFTUD2 EIF2B1 EIF2B4 EMC1 ENKUR ERG28 ERH ERP44 EXOC8 FAM114A2 FAM161B FAM219A FBXL13 FBXO15 FBXO2 FERRY3 FKBP15 FOXM1 FTSJ3 GALNS GART GBA2 GDAP2 GFM2 GGA3 GLMN GLOD4 GLT8D1 GLUD1 GNG5 GPATCH2 GTF3C1 GUCD1 HACL1 HADHA HCN4 HDLBP HIRA HNRNPA2B1 HNRNPDL HNRNPK HPS5 HSDL1 HSF2BP HSPD1 IKBIP IKZF5 INTS13 ITFG1 ITGB1BP1 KBTBD3 KBTBD4 KCNG3 KCTD10 KIAA1143 KIF9 KIN KLHL28 KRIT1 L2HGDH L3HYPDH LINS1 LRRC41 LSM1 LYAR LZIC MATCAP2 MCEE MDH1B MED19 MED22 METTL4 MIMS1 MMAB MMS19 MMUT MRE11 MRM2 MRPL13 MRPL14 MRPL21 MRPL27 MRPL46 MRPL47 MRPL51 MRPS27 MTERF3 MTHFR MUTYH MYO19 MYO9A NDUFA2 NDUFA8 NDUFB1 NDUFS1 NEURL2 NFS1 NKIRAS1 NME7 NMRK1 NOP14 NPAT NTHL1 NUDCD2 NUDT5 NUDT6 NUFIP1 NUP88 OARD1 OIP5 ORC1 PARP9 PCNA PDAP1 PDCD10 PDZD11 PECR PEX1 PEX11A PHF5A PLAGL2 PLCZ1 PLEKHJ1 PMS2 POGLUT2 POLDIP2 POLL POLR1A POLR2L POMT2 PPA2 PPAT PPIL3 PROSER1 PSMA1 PSMA7 PSMD10 PSME3IP1 PSPH RANBP10 RARS2 RBKS RBM18 RBM26 RECQL RECQL5 RIDA RMND1 RNF25 RPL12 RPL9 RPUSD1 RSF1 RTN4IP1 SDF4 SETD3 SGSH SGTB SHPK SIRT3 SKA3 SKIC3 SLC20A2 SLC25A32 SLC39A6 SMC1B SMC6 SMG5 SMG6 SMYD4 SNRNP40 SNX5 SPSB3 ST13 SUGP1 SUGP2 SUPT7L SURF1 TADA3 TAF5L TAF9 TAX1BP3 TCP1 TDP2 TEX14 TFB2M THAP4 THAP5 THOC7 THYN1 TM2D2 TMEM258 TMEM59 TOP3A TPGS2 TPR TRADD TRAK2 TRAPPC2 TRIAP1 TRIM23 TRIM35 TRMT1L TRMT2A TRMT5 TRMT6 TRUB2 TSLIG1 TST TSTD2 TTC13 TXNDC12 TXNDC16 TXNL4B UCHL5 UFD1 UROS USP49 VIPAS39 VPS35 WDR53 WDR77 WFDC3 XPC XPO5 XRCC3 YIPF3 YME1L1 ZBTB25 ZCRB1 ZDHHC3 ZDHHC6 ZNF142 ZZEF1
Column: pcbi.0020074.st005.xls-HumanH2H_withChickenOrth-NegSymbol

Genes (211): ABCD1 ABCG8 ABI3 ACAD10 ACADVL ACO2 ADK AIMP1 AIMP2 ANAPC11 AP3S1 AP4M1 AP4S1 APEX1 ARPC4 ATF5 BAG4 BANF1 BCCIP BCKDHA BCL2L12 BCS1L BTD BYSL C8G C9orf43 CAPZA3 CBX3 CCT6A CDC123 CDC45 CDK2 CDS2 CHTF18 CKS1B CLCN6 COL4A2 COL4A3 COL4A5 COMT COQ4 CREB3 CREB3L4 CROT CSTF1 CTNS CYB561D2 DHX38 DMAC2L DNM1 ECE2 EEF1B2 EIF2S1 EIF4E2 ELMOD3 EME1 EMG1 FANCM FASTKD2 FBXL8 FBXO36 FBXO44 FKBP10 FKBP6 FOXRED1 GABPA GMPR2 GOLT1B GRK4 GSTZ1 GTF2H3 H2AC12 H2AC20 H2BC1 H2BC15 H2BC26 HADHB HARS2 HMGA2 HNRNPA1 HOOK3 HSF1 HSPA1A HSPE1 IFI27L1 IGHMBP2 IK IKBKG IL17RB KCTD2 KIF20A LIAS LRSAM1 MAP3K10 MARCHF5 MASTL MCM4 MCM8 MDH2 MGAT2 MOCS3 MPHOSPH10 MPST MRPL18 MRPL32 MRPL49 MRPS12 MRPS18B MRPS7 MRRF MSH3 MTA3 MTRR MTX1 NCSTN NDC80 NDUFA1 NDUFA13 NDUFB5 NDUFS2 NDUFV3 NFKBIB NIP7 NIT1 NOP9 NSA2 NSDHL NUDT1 OPRL1 ORC3 ORC6 OSTF1 PAICS PARP3 PHF7 POFUT1 POLK POP1 PQBP1 PRELID1 PRPF4 PSENEN PSMB9 PSMC5 PTK2B PTPA QPCTL RAD17 RAD51C RAD9B RASSF7 RFXANK RNF123 RNF167 RNF32 RNF5 RO60 RPS28 RRP1B RUVBL2 SAFB SDHD SEC61B SENP8 SF3B3 SKIC2 SLC25A27 SLC31A1 SLC39A7 SLC39A9 SLIRP SMPD2 SNRNP25 SNX17 SOCS4 SON SPCS1 SPHK2 SPPL2B SRR SSR4 STK16 STK36 STRADB TADA2A TBCB TERF2IP TIMM10B TMX2 TOE1 TOX4 TPCN1 TRAPPC2L TSC2 TSPAN4 TTLL9 TUBA4B UBA5 UBE3B UBTD1 UQCRH UROD ZBTB1 ZFYVE19 ZNF174 ZNF398 ZNF408 ZNF449 ZNF473 ZNF568 ZNF595
Column: pcbi.0020074.st010.xls-CoFunction_BP-SymbolPos
Caption: were directly annotated by “biological process,” “molecular function,” and “cellular component” GO subsystems, respectively (**Table S10**)  The Associations of h2h Gene Pairs with Gene Ontology Terms(1.0 MB XLS)  Click here for additional data file

Genes (212): ABCB9 ABCG5 ACACA ADAMTS4 AGPAT1 ALG2 ALG3 ALKBH1 ALYREF AP3M1 ARFIP2 ARHGAP1 ATG12 ATP5PD ATP5PF ATP6V1D ATP7B AURKA BAP1 BCAP31 BOP1 BRAP BRCA1 BRD8 CBX5 CDC26 CERT1 CETN2 CHDH CIZ1 COG4 COG8 COL4A1 COL4A4 COL4A6 COPA CPEB3 CRAT CYP39A1 DDX24 DHFR DHRS1 DLG4 DPH3 DPM1 DRC10 DUSP15 EIF2B1 EIF2B4 ERCC8 ERH EXOSC5 FAU FBXO2 FBXW5 FKBP15 FKBP3 FTSJ3 G6PD GALNS GART GFM2 GGA3 GLB1L GLT8D1 GNGT2 GYS1 H2AC1 H2AC15 H2AC25 H2BC12 H2BC21 HACL1 HADHA HARS1 HDLBP HMX1 HNRNPA2B1 HNRNPDL HSF2BP HSPA1L HSPD1 IDH3G IL4I1 IRF3 KARS1 KCNG3 KCTD10 L2HGDH LONP1 LRRC41 LSM1 LSM7 MCEE MCM7 MDH1B MED19 MEF2B METTL4 MMS19 MRM2 MRPL21 MRPL27 MRPL47 MST1 MTHFR MUTYH MYO9A NDUFA2 NDUFA7 NDUFS1 NEDD8 NELFE NMRK1 NOP14 NPRL2 NTHL1 NUDT5 NUP62 OSGEP P3H4 PCNA PCSK7 PDAP1 PFDN2 PHB2 PHF5A PLAGL2 PLCZ1 PMEL PMS2 POLE3 POLR2I POLR2L POLR3K POMT2 PPAT PPIL6 PPP1R10 PRKDC PSMA2 PSPH RAB24 RAB2B RARS2 RBM18 RECQL RGS19 RIDA RNF170 RNF25 RPL12 RPL18 RPL36AL RPL9 RPUSD1 RRP9 RXRB SAFB2 SARS2 SERP1 SHC1 SHPK SIRT2 SKIC3 SLC25A11 SLC39A1 SMG6 SNRPD2 SRPRA ST13 STRN3 TADA3 TAF9 TAP1 TCP1 TEX14 THBS3 TIGD1 TIMM17B TIMM8B TLN1 TRADD TRAK2 TRIM35 TRIM74 TRIP12 TRMT6 TRUB2 TSSK6 TST TUBA4A TXNL4B TXNRD2 U2AF1L4 UCHL5 UFD1 UROS USP49 VPS29 VPS35 VRK3 WDHD1 WDR4 YME1L1 ZBTB25 ZNF142 ZNF182 ZNF425 ZNF490 ZNF75D ZSCAN32
Column: pcbi.0020074.st010.xls-CoFunction_BP-SymbolNeg

Genes (131): ABCD1 ACADSB ACO2 ANAPC11 ANKIB1 AP3S1 AP4M1 AP4S1 ARFIP1 ARPC4 ATF5 ATM ATP5F1C BCKDHA BCS1L BYSL CBX3 CDS2 COL4A2 COL4A3 COL4A5 COX4I1 CPSF2 CREB3 CROT CSNK2B CSTF1 DHX38 DTX3L ECE2 EEF1B2 EIF2S1 EIF4E2 EME1 EXOSC7 FKBP10 FKRP GABPA GSTZ1 GTF2H3 H2AC12 H2AC20 H2BC1 H2BC15 H2BC26 HADHB HARS2 HMGA2 HNRNPA1 HNRNPH2 HOOK3 HSF1 HSPE1 IGHMBP2 KCTD2 KIF20A KLC4 LIAS LRSAM1 MCM4 MGAT2 MIS12 MPHOSPH10 MPST MRPL18 MRPL32 MRPL40 MRPS11 MRPS12 MRPS18B MRPS18C MRPS7 MTA3 MTREX MVK NCSTN NDC80 NDUFA1 NDUFB5 NFKBIB NIP7 NSA2 ORC6 PARP3 PHF7 PIGW POFUT1 POP1 PQBP1 PSENEN PSMB9 PSMD13 PTK2B PXMP2 RAD17 RBM10 RFXANK RNF167 RNF5 RO60 RPL7A RPN2 RPS28 SAFB SDHD SF3B3 SLC25A27 SLC35A4 SLC4A1AP SNX17 SON SPHK2 SSR4 TADA2A TBCB TERF2IP TIGD5 TOE1 TOX4 TSC2 TUBA4B ZBTB1 ZGPAT ZNF174 ZNF189 ZNF398 ZNF449 ZNF524 ZNF568 ZNF595 ZNF646
Column: pcbi.0020074.st010.xls-CoFunction_CC-SymbolPos

Genes (133): ACACA AGPAT1 ALG3 ALYREF APBB3 ARFRP1 ATG12 ATP5PD ATP5PF ATP6V1D AURKA BAP1 BCAP31 BOP1 BRCA1 BRD8 CBX5 COG4 COG8 COL4A1 COL4A4 COL4A6 COPA CYP39A1 DERL2 DHX29 EEF1D EIF2B1 EIF2B4 ERCC8 EXOSC5 GART GFM2 GGA3 GLA GPANK1 H2AC1 H2AC15 H2AC25 H2BC12 H2BC21 HADHA HARS1 HDLBP HELQ HIRA HMX1 HNRNPA2B1 HSPD1 IDH3G IKZF5 KARS1 KCNG3 KIN KRIT1 MCEE MCM7 MED22 MEF2B METTL4 MMAB MROH8 MRPL2 MRPL21 MRPL27 MRPL46 MRPL47 MRPL50 MRPL51 MUTYH MYO19 NDUFA7 NDUFB1 NDUFB11 NDUFS1 NPAT NTHL1 NUP62 P3H4 PARP9 PCNA PCSK7 PHF5A PLAGL2 POLE POLR2I POMT2 PPP1R10 PRKDC PSMA2 PSME3IP1 RAB2B RIDA RNF170 RPL12 RPL18 RPL36AL RPL9 RRP9 SAFB2 SARS2 SERP1 SIRT2 SIRT3 SLC25A11 SLC25A40 STRN3 STRN4 SUPT7L TADA3 TAF9 TAP1 TCP1 TIGD1 TIGD4 TIMM17B TIMM8B TLN1 TRIM35 TST TUBA4A TXNL4B U2AF1L4 UCHL5 USP49 VPS35 ZBTB25 ZDHHC3 ZNF142 ZNF425 ZNF490 ZNF75D ZSCAN32
Column: pcbi.0020074.st010.xls-CoFunction_CC-SymbolNeg

Genes (93): ABCG8 ACAD10 ACADVL AIMP2 APEX1 ATP6V1A BANF1 BCKDHA BHMT2 BTD C9orf43 CBX3 CDS2 CHTF18 COL4A2 COL4A3 COL4A5 COMT ECE2 EIF4E2 FAHD1 FANCM FASTKD2 FKBP6 FOXRED1 GMPR2 GSTT2 GSTZ1 GTF2H3 GTF3C4 H2AC12 H2AC20 H2BC1 H2BC15 H2BC26 HADHB HARS2 HNRNPA1 IGHMBP2 ITPKC MASTL MCM4 MCM8 MDH2 MOCS3 MPST MRM3 MTREX MTRR MVK NCBP2L NDUFA1 NDUFA13 NDUFS2 NMT1 NUDT1 PAICS PDE3B PHF7 POP1 PSMB9 PTK2B QRSL1 RAD17 RAD51C RFXANK RMI1 RNF123 RNF5 RUVBL2 SAFB SKIC2 SMPD2 SPCS1 STK16 STK36 TERF2IP TGS1 TIGD5 TOE1 TTLL9 TUBA4B UBA5 UROD ZBTB1 ZCCHC17 ZNF174 ZNF398 ZNF449 ZNF524 ZNF568 ZNF595 ZNF646
Column: pcbi.0020074.st010.xls-CoFunction_MF-SymbolPos

Genes (87): ABCB9 ABCG5 ADAMTS4 AGPAT1 ALG3 BAP1 BRAP CBX5 COL4A1 COL4A4 COL4A6 COQ8B DDT DDX28 DDX31 DHX29 DLG4 DMGDH DPM1 DUSP15 EEF1D EIF2B1 EXOSC5 FKBP3 GLB1L GLOD4 GLT8D1 GYS1 H2AC1 H2AC15 H2AC25 H2BC12 H2BC21 HACL1 HADHA HAGH HARS1 HMX1 HNRNPA2B1 HNRNPK KARS1 LONP1 MDH1B MEF2B MMAB MRM2 MRPL21 MST1 MUTYH NEDD8 NELFE OSGEP PCNA PCSK7 PMS2 POLE3 POMT2 PPAT PPIL6 PRKDC PSMA1 RIDA RNF25 RPUSD1 RTN4IP1 SAFB2 SNRNP40 SRPRA TAF9 TAP1 TEX14 TIGD1 TP53 TRIM35 TRIM74 TRMT6 TSC22D3 TSSK6 TST TUBA4A TXNRD2 YME1L1 ZBTB25 ZNF425 ZNF490 ZNF75D ZSCAN32
Column: pcbi.0020074.st010.xls-CoFunction_MF-SymbolNeg

Genes (38): ABCE1 ABCG8 ACAD8 ACOT13 AIMP1 ARPC4 ATP6V1A ATXN7 BCS1L BYSL COX4I1 CPSF3 DMAC2L DNAI1 EIF2S1 FCF1 GID4 GNPTG GOLT1B MORN5 MPHOSPH10 MRPS11 NCBP1 NSDHL NUDT1 NUP188 OSTF1 PSMD13 SDHA SLC26A11 SPCS1 TRAPPC2L TTLL5 TUBG1 WDR3 WDR43 ZBTB49 ZCCHC17
Column: pcbi.0020074.st006.xls-H2H-PosSym
Caption: In addition, we calculated the genomic distances of gene pairs with human-chicken-Fugu linkage (**Table S6**)  The Linkage of csct, h2h, and ss Gene Pairs across Human, Chicken, and Fugu(138 KB XLS)  Click here for additional data file

Genes (33): ABCG5 ANAPC10 AREL1 ATP6V1D ATPAF2 CETN2 DOLK ERG28 FAM219A GALNS GDAP2 GLT8D1 ITGB1BP1 L2HGDH LYAR MCEE MRM2 MRPL46 NDUFA8 NMRK1 PDAP1 RECQL SGSH SIRT3 SLC25A32 SNRNP40 TADA3 TDP2 THOC7 THYN1 TSTD2 USP49 ZNF142
Column: pcbi.0020074.st006.xls-H2H-NegSym

Genes (781): AAMDC AASDHPPT ABCD1 ABCE1 ABCG8 ABI3 ACAD10 ACAD8 ACADSB ACADVL ACO2 ACOT13 ACTN3 ADAM9 ADK AFG2A AFMID AGPS AHSA1 AIMP1 AIMP2 AKAP1 AKAP13 AKIP1 ALG6 ANAPC11 ANKIB1 ANKRD49 ANLN ANO6 AP3S1 AP4M1 AP4S1 APAF1 APEX1 ARFIP1 ARID2 ARID4A ARL6IP6 ARMC10 ARMC6 ARPC4 ARV1 ASB7 ATF5 ATG13 ATG4A ATG4B ATM ATP5F1C ATP5PB ATP6V0E2 ATP6V1A ATRAID ATXN7 B3GALT6 BABAM2 BAG4 BAIAP2 BANF1 BASP1 BBS4 BCCIP BCKDHA BCL2L12 BCS1L BHMT2 BIVM BKGD BLZF1 BNIP3L BRCC3 BTD BTG2 BUD23 BYSL BZW2 C14orf119 C1orf50 C2orf15 C8G C9orf43 C9orf85 CABP7 CALM3 CAPN1 CAPZA3 CBL CBX3 CBY1 CCNK CCNL2 CCS CCT6A CDC123 CDC45 CDCA2 CDK2 CDK8 CDS2 CENPN CENPQ CEP170B CEP44 CES2 CHCHD7 CHMP5 CHTF18 CIAO1 CIRBP CKS1B CLCN6 CNTNAP1 CNTROB COA8 COL4A2 COL4A3 COL4A5 COMT COPS8 COQ4 COQ6 COX10 COX4I1 CPSF2 CPSF3 CPSF4 CREB1 CREB3 CREB3L4 CREM CRIPT CROT CSAG1 CSNK2B CSTF1 CTDP1 CTNS CTSA CUL1 CUTC CWC27 CYB561D2 CYLD DAP3 DAZAP2 DCLRE1B DCPH1 DDX20 DDX42 DDX49 DEGS1 DFFB DGAT2 DGKE DHX38 DMAC2L DMRTC2 DNAI1 DNAJA1 DNAJB9 DNAJC24 DNM1 DNTTIP1 DOK1 DORIP1 DPCD DRAP1 DTX3L DUOX1 DUS4L DZIP3 EAF1 EAF2 ECE2 EDRF1 EEF1B2 EGF EIF1B EIF2S1 EIF3I EIF4E2 ELAPOR1 ELMOD3 ELP2 ELP4 ELP5 EME1 EME2 EMG1 EMX1 ENO3 ENY2 ERLEC1 ERMARD ERP29 ESPN ETFDH EWSR1 EXOC3 EXOSC7 FAHD1 FAM162A FAM216A FAM217B FANCD2 FANCM FASTKD2 FBH1 FBXL15 FBXL8 FBXO24 FBXO36 FBXO44 FBXO45 FCF1 FEM1A FEN1 FGFR1OP2 FIG4 FKBP10 FKBP6 FKRP FLI1 FOXD3 FOXF1 FOXRED1 FPGT FRG1 FTO FZD10 G3BP1 GABPA GANC GARRE1 GCGR GGNBP2 GGPS1 GID4 GID8 GIPC2 GLCCI1 GLRX5 GMPR2 GNG3 GNPAT GNPTG GOLT1B GPALPP1 GPN1 GRID2 GRINA GRK4 GSTT2 GSTZ1 GTF2H1 GTF2H3 GTF3C4 GTF3C5 H2AC11 H2AC12 H2AC13 H2AC16 H2AC20 H2AC6 H2AC8 H2BC1 H2BC14 H2BC15 H2BC17 H2BC26 HADHB HAGHL HARS2 HAUS2 HFE HGS HLA-A HLA-G HMGA2 HMMR HNRNPA1 HNRNPH2 HOOK3 HOXD8 HS2ST1 HSD11B1L HSF1 HSPA14 HSPA1A HSPE1 HTRA2 IFI27L1 IFT122 IGHMBP2 IK IKBKG IL17RB IL9R ILF3 ILK IMP4 ING2 INHA INMT INVS IRAK4 IRX1 IRX5 ISCA2 ITPKC ITPR1 ITSN1 IZUMO4 JKAMP JRKL KATNIP KCTD2 KDM4D KIAA0586 KIAA1328 KIAA1958 KIF15 KIF1C KIF20A KIF4A KIFC2 KLC4 KLF2 KLF3 KLHDC3 KLHL18 KLHL2 KMT2E KNTC1 KRT7 KRTAP2-2 LCOR LHX1 LIAS LIN52 LMCD1 LMLN LRRC14 LRSAM1 LSM3 LY6E LYSET MAF1 MAP3K10 MAPKAPK5 MARCHF5 MASTL MAU2 MCHR1 MCM10 MCM4 MCM8 MDH2 MED29 METTL25B MFAP3 MGAT2 MGME1 MIER1 MIS12 MLH1 MLLT11 MOCS3 MORN2 MORN5 MOSPD2 MPDU1 MPHOSPH10 MPST MRM3 MRPL18 MRPL30 MRPL32 MRPL37 MRPL40 MRPL49 MRPL54 MRPL57 MRPS11 MRPS12 MRPS18B MRPS18C MRPS7 MRRF MRTO4 MS4A10 MSH3 MSL3 MTA3 MTBP MTHFD1 MTNAP1 MTREX MTRR MTX1 MVK MYCN NCBP1 NCBP2L NCDN NCSTN NDC80 NDFIP2 NDOR1 NDUFA1 NDUFA13 NDUFAF5 NDUFAF7 NDUFB3 NDUFB5 NDUFB9 NDUFS2 NDUFS3 NDUFV1 NDUFV3 NECAB1 NECAP1 NEK11 NFE2L1 NFKBIB NFKBIL1 NFX1 NFYA NHLRC2 NIF3L1 NIP7 NIT1 NKIRAS2 NLN NMNAT1 NMT1 NOP9 NOXA1 NSA2 NSDHL NSUN3 NUBP2 NUDT1 NUDT4 NUP188 NUSAP1 NUTM2A ODR4 OFD1 OLIG2 OPRL1 OPTN OR1R1 ORC3 ORC6 OSMR OSTF1 PACRG PACS2 PAICS PAIP2 PAK1IP1 PARD6A PARG PARP3 PCBP1 PCNT PDE3B PDHX PEG10 PEX11B PEX13 PFDN6 PGBD4 PGD PHF7 PHKB PIGG PIGW PIGX PILRB PKIB PKN2 PKP4 PMM2 PMPCA PNKD POFUT1 POLH POLK POLR1C POLR1H POLR2A POLR2F POLR3F POLR3G POP1 PPFIA3 PPHLN1 PQBP1 PRAC2 PRDX5 PRELID1 PRKCSH PRMT7 PRORP PRPF31 PRPF4 PRR3 PSENEN PSMB9 PSMC5 PSMD13 PSMG2 PTCD2 PTDSS1 PTK2B PTPA PTPRZ1 PUS1 PXMP2 QPCTL QRSL1 QTRT2 RAB22A RAB5A RABL2A RAD17 RAD51AP1 RAD51C RAD9B RANBP1 RASAL2 RASSF7 RBBP4 RBM10 RBM15 RBM7 RBMS3 REL RELL2 RER1 RFXANK RGL1 RGP1 RHPN1 RIBC1 RIBC2 RIOK1 RIPK2 RMI1 RNF115 RNF123 RNF138 RNF167 RNF31 RNF32 RNF40 RNF5 RNMT RNPC3 RO60 ROMO1 RPA1 RPL15 RPL28 RPL34 RPL7A RPN2 RPP38 RPS18 RPS27A RPS28 RRP1B RUNDC1 RUNDC3A RUVBL2 S100A1 SAFB SAMD15 SAP30BP SAP30L SCNM1 SCRN3 SDHA SDHD SEC14L2 SEC61B SENP8 SERF2 SERPINI1 SF3A2 SF3B3 SFXN2 SGSM2 SHLD2 SIX6 SKIC2 SKP2 SLC12A9 SLC16A2 SLC1A4 SLC20A1 SLC25A27 SLC26A11 SLC31A1 SLC35A4 SLC35A5 SLC38A6 SLC39A7 SLC39A9 SLC4A1AP SLC52A2 SLC66A1 SLCO4A1 SLIRP SLX9 SMCR8 SMG7 SMPD2 SNRNP25 SNRPA SNRPD3 SNX17 SOCS4 SON SOWAHC SPA17 SPACA9 SPATA1 SPCS1 SPCS2 SPHK2 SPPL2B SPTBN4 SRD5A1 SRP54 SRR SRSF11 SS18L1 SSBP1 SSNA1 SSPN SSR4 SSTR5 ST3GAL4 ST3GAL6 STAG3 STK16 STK36 STKLD1 STRADB STUB1 SUGCT SURF2 SWI5 SWT1 SYNGR4 SYT8 TACC3 TADA2A TAS1R1 TBC1D17 TBCB TBX2 TCTA TECPR2 TENT5C TERF2IP TGS1 THNSL1 TIGD5 TIMM10B TIMM21 TJP2 TLK2 TMEM176A TMEM208 TMEM43 TMEM63B TMX2 TNFAIP1 TNFAIP3 TOE1 TOGARAM1 TOM1 TOX4 TPCN1 TRAPPC2L TRAPPC4 TRHDE TRIM46 TRIM67 TSACC TSC2 TSEN34 TSHR TSNAX TSNAXIP1 TSPAN4 TSSK3 TTC16 TTC21A TTC6 TTLL5 TTLL9 TUBA4B TUBG1 TWNK TWSG1 TXNDC17 UBA5 UBAP1 UBE3B UBR7 UBTD1 UNK UQCRH URB2 UROD USP35 USP5 VLDLR VMA12 VMAC VMP1 VPS13D VPS16 VTI1A VWA1 WAC WDR3 WDR43 WDR5 WDR54 WDR62 WFIKKN2 WHR1 WNT3A WRN XPOT XRCC6 ZBTB1 ZBTB37 ZBTB49 ZC3H15 ZCCHC17 ZDHHC14 ZDHHC16 ZFAND3 ZFPL1 ZFYVE19 ZFYVE21 ZGPAT ZMYM2 ZMYND15 ZNF174 ZNF189 ZNF213 ZNF22 ZNF283 ZNF37A ZNF398 ZNF408 ZNF449 ZNF454 ZNF473 ZNF483 ZNF485 ZNF524 ZNF528 ZNF568 ZNF576 ZNF595 ZNF646 ZNF664 ZNF81 ZNHIT1 ZSWIM3 ZYX
Column: pcbi.0020074.st008.xls-allH2H-PosSymbol; pcbi.0020074.st001.xls-H2Hpairs-PosSymbol
Caption: we calculated the Pearson correlation coefficient of all gene pairs in each dataset independently (**Table S8**)  The Significance of the Expression Correlation for h2h Genes(837 KB XLS)  Click here for additional data file

Paper: PMC1487180 (part 1 of 2)
